Source: Rummagene, which extracts columns of genes from supplementary tables. Genes are given as human symbols even where the study used another organism, and not in the table's order.

Genes (6): AKT1 EGFR IL1B IL6 STAT3 TNF
Column: nutrients-18-00008.nxml-Table_2-Target

Paper: PMC12787420
